Paper: PMC5812280
Source: Rummagene, which extracts columns of genes from supplementary tables. Genes are given as human symbols even where the study used another organism, and not in the table's order.

Column: v1.xml-Table_2-Gene_symbols
Genes (18): ITGAD ACTG1 MYH11 ATP2A3 MYL6 CFL1 ACTN3 TOR1AIP1 CD36 P4HB ANKRD36 AK2 FLNA IQGAP1 DLAT ERAP1 SIRPB1 TUBB6

Column: v1.xml-Table_2-Gene_symbols_1
Genes (17): RAB11A RAB8A RAB35 GP9 PGRMC1 ITGB1 GNAI2 ACTN1 COX4I1 PHB1 EPB41L2 SPARC RAB10 CANX PLEK TMPO PCBP1
